Paper: PMC3100650
Gene lists read by software from the paper's tables and supplementary files (Rummagene). Names were converted to human gene symbols, whatever the organism studied; row order is not kept.

Column: JST2011-821615.nxml--MAP_kinase
Caption: a dozen of MAPKs known in mammals, and these enzymes exist in several isoforms (**Table 1**)  Mammalian MAP kinasesERK1ERK2ERK3ERK1bJNK1JNK2JNK3P38αP38βP38γP38δMxi2ExipERK5ERK7NLKMAKMRKMOKKKIALREKKIAMRE
Genes (13): MAPK1, MAPK14, CDKL1, MAK, MAPK9, MAPK15, MAPK8, NLK, MAPK7, MAPK3, MAPK10, CDKL2, MOK
